Source: Rummagene, which extracts columns of genes from supplementary tables. Genes are given as human symbols even where the study used another organism, and not in the table's order.

Genes (8): ALK, ATM, BRCA1, EGFR, ERBB2, IDH1, KIT, STK11
Column: can-15-1312.nxml--Genomic_alteration
Caption: sarcomas, mesothelioma, cholangiocarcinoma, kidney and prostate cancer. Demographics of patients discussed are represented in **Table 1**  Clinical and genomic characteristics of patients’ treatment based on MTB discussionEGFR K745-E746insGNAS p.Q227LERBB2ALKATMSTK11BRCA1KITEGFRAR amplificationALK fusionFGF19 amplificationFGFR1 amplificationIDH1

Paper: PMC8723751
